Gene lists read by software from the paper's tables and supplementary files (Rummagene). Names were converted to human gene symbols, whatever the organism studied; row order is not kept.

Genes (48): ARG1, FGF2, TOP2A, QDPR, GSTP1, CD44, MAPK1, KRAS, CA1, GNAS, C1R, MMP2, AR, AGXT, CES1, PYGB, CASP3, IGF2R, REG1A, ASS1, HGF, B2M, LCN2, FTCD, ALDOA, FGF1, CA2, NOS2, CTH, PRDX6, PTGS2, ALDH2, LYZ, ALAS1, SERPINC1, CHRNA7, CBS, ICAM1, CBX1, ESR1, HAO1, PC, OAT, GABRE, HPSE, FGA, CHRNA4, MYC
Column: 41598_2017_Article_18325.nxml--Genes_proteins
Caption: centrality of the 48 targets of CKI, and the results are shown in Table **2**  48 targets of CKI with average shortest path length and betweenness centralityQDPRGABREREG1ACA2C1RIGF2RCHRNA4CASP3CES1CHRNA7NOS2MYCARG1ASS1GSTP1OATCTHCBSMMP2HGFPRDX6ALDOAPYGBGNASCBX1TOP2AMAPK1ESR1ARPTGS2B2MALAS1KRASLCN2AGXTFTCDLYZFGF2FGF1HPSEPCFGAICAM1CD44HAO1CA1SERPINC1ALDH2

Paper: PMC5766629
